Paper: PMC10352595 (part 5 of 8)
Gene lists read by software from the paper's tables and supplementary files (Rummagene). Names were converted to human gene symbols, whatever the organism studied; row order is not kept.

Column: CTM2-13-e1310-s006.xlsx-ST4_Markers_of_human_clusters-gene
Caption: including stromal, epithelial, hemopoietic, immune, muscular, hepatic and neuronal lineages (Figure 1B and Figure **S1**)  Supporting Information  Click here for additional data file
Genes (2045): CXCL16 CD83 MT-ATP6 RPL4 OSBP2 LDHA NDUFAF2 NUPR1 EIF4EBP1 TG KIF2C CXCL8 DAG1 LIMD2 PYURF EID1 ATP5F1E PABPC1 RTL8C SPCS1 PSAP SMOX EMP2 CCNB2 SPP1 VPS29 CDKN2C H1-0 DPM2 RGS1 SIVA1 PPIA RGS5 POLR2L RPL41 TMEM205 CYBA SPTBN1 CD24 RAMP3 GCA SH3GLB1 APOB FAM178B COL6A2 KPNB1 CSF2RA CD44 CD36 MFAP5 PIM1 BOLA3 RPL37A RAP1A TXN BORA ADM FOLR2 LHFPL6 LSM5 BEX2 BIN1 XCL1 TFR2 CCL4 TUBA1C TAGLN2 MTCH2 CMC2 GADD45B RPLP2 ANP32E CYB561A3 TXNDC17 RALB RPS10 UHRF2 ATP1B1 ATF3 HMMR HBB SERTAD1 ZNF706 CSTA GYPC PADI4 ACYP1 DDX3X TYMS NCOR2 CCDC50 HLA-DQA1 ITGB2 SERPINE2 TMCC2 THBS1 DES ROBO4 ECH1 NCAPD2 MMP14 CTSK TMEM109 LTA4H VAT1 MYH11 ERG GNB1 RHOB ARPC2 A2M XRCC6 CCL25 OLFML2B GSTP1 JPT1 SAT1 EBNA1BP2 STXBP2 CPVL HMBS TMT1A RAB31 SPIB SSR1 CAV1 ANXA3 MFAP4 TIMM9 EIF1AY STC1 CALHM6 HBA2 ATP5MG G0S2 PTMA RBP2 SUB1 GZMM ICAM2 PTTG1 CKLF NID1 ASPN PROCR PSMA4 IGF2 HMGN1 ASF1A SSR2 CDCA8 NPC2 CDKN1C DYNLL1 FXR1 RPS2 FUCA1 VEGFA IL6ST CD9 CKAP2 EVI2A APRT DAB2 CAPZA1 NRP1 CDK1 CENPW MEF2C BASP1 NCF2 HSBP1 PPP1R12A CACYBP TXNL1 LUC7L3 ARGLU1 HLA-A COL1A2 LARP7 LAPTM5 C19orf38 CBX1 PRDX4 ZFAND6 ALAS2 GZMA ATF4 PAICS CD86 MT-ND2 INSIG1 CCT5 ADPGK RPL6 MYLK TBCA CD209 CSF1R GATM ZYX TANGO2 MXD3 HLA-DPA1 PHPT1 ECRG4 SQSTM1 LPAR6 FBLN1 NFIB EPB42 SAMHD1 TESC DLK1 COL4A2 NAA38 HNRNPK EPHX1 PHB1 ATP5F1A UBC RPL21 HSPA8 FCN1 ASS1 IFT25 RPA3 XPNPEP1 RBM17 CKAP4 CR1L PPP2R5C RBX1 DAD1 RPS12 THEMIS2 GNL3 SNRPB2 CCL5 PSMD2 CAPN6 SRSF2 RPL7A HNRNPH3 COL6A1 CDC123 CLDND1 MCM4 NDUFB6 HNRNPM AKAP12 DCTN2 IDH2 SERINC3 CLEC14A LST1 NOP58 FITM1 PJA2 GNAI3 CNN2 S100P SERPINH1 ADAM9 HBG1 CTNNAL1 RGCC EFNB2 PDCD10 CMSS1 TNFAIP8 PFKFB3 FN1 ACSL1 VWA1 MICOS13 ACAT2 RPL35 AIF1 HNRNPDL HEG1 TCL1A BTF3 GMFG NAGA ABI3 ARMC1 PTGDS ARL1 TEK NSMCE1 CNOT2 PLEKHB2 NEDD8 BPGM KLF1 ELAVL1 APOD ASH2L S100A11 BRI3 ARHGDIB DUSP23 PLS3 TNFSF10 ATP6V0E1 SSR3 EWSR1 TTK HIGD2A ETS2 MICOS10 ATP5F1D ITGB1 S100A16 CSTB SPC25 ACTN2 PHB2 LYZ CDC42SE2 ELOVL1 IRF8 ALDH2 ADAM15 APMAP DUSP6 KIF20B H2AZ2 SARAF HCST PLAUR DEPDC1 ISLR GPI HCFC1R1 DNAJB4 ADAMTS1 GYG1 IGFBP3 LRRFIP1 VPREB3 CDC25B RAB13 GPM6A PARP4 SLC1A5 CIAO2A HDAC2 ANXA2 PTCRA RPS7 RAMP2 RNF5 IFITM1 PXN PSMB3 IL7R FCGR3A TLN1 CHCHD7 CDC42EP3 SLC25A6 SDF2L1 ADA VCAN LIPA WARS1 SLC11A1 MT-CO3 LBR PSENEN RNF149 GUK1 OGFRL1 GIMAP7 HAGH IER3 GTF3A RPL13 ZWINT KIF5B PTRHD1 HNRNPA0 ACTN1 TRAF3IP3 PPP1R14A RAD21 POMP FECH NPM3 CYYR1 MRPL40 SOX4 JAG1 MYL6 HLA-DMB DIO2 HCAR2 LILRA5 FLOT2 RCN2 LSM7 SHCBP1 CTSB ITM2C CPQ GATA1 DUSP4 SPG21 ATP5MC1 BLNK NFKBIA CCL3L3 ARF4 TCF4 PSMC4 RPS16 MGAT1 VBP1 RBPJ MYL4 STING1 CSE1L OAZ2 LCP1 RAP1B LRP1 KRT7 FPR2 MS4A1 HINT1 PRR11 TSPAN12 ARL4A MYCT1 CHCHD2 SLC25A29 RPS27A EMP1 MAN1A1 MFSD1 CXCL14 SMC3 TNNC2 EHD4 DDAH2 FBLN5 DBNL MGST2 CCND3 MACROH2A1 SPINT2 C1S GPX7 CDKN3 IGLL1 OGN TTR SGO1 RPS3A PLD4 RPL36 LAIR1 SNRPF EGR1 HMGB1 XCL2 STAR RANBP1 CUTA SMARCB1 RCAN1 UGCG CDC42 APOLD1 CD79B MARCKS NPNT ARRB2 RPL36AL RFESD DNASE1L3 LILRB2 SIRT2 RASSF4 APLP2 CREM MRC1 CCL4L2 CDCA3 AURKA MS4A7 RARRES2 MRPL3 FKBP7 CD177 MCL1 PLAAT4 NHERF1 RTN4 HBG2 IGSF6 OTULINL TOP2A IL2RB CRTAP MKI67 FCAR LAMTOR2 SLC39A14 SH3BP5 RAP2B WIPF1 RPS4Y1 HLA-DQB1 FXYD6 FCER1A PLPP3 TFRC IMMT RAC2 PSMA7 H2AX TMEM59 ETS1 CD3D NDRG1 EIF3J TCIM IL33 GPC3 NHP2 UQCRQ RBBP7 ATG3 ADAP2 APOBEC3C GPSM3 TPT1 LGALS4 LRRC25 LSM4 ACTC1 CCNG2 FBL BNIP3 BIRC3 NARF PEBP1 EPB41 MSH2 HEMGN BRD8 MYO1F RPL32 EXOSC8 LAMB1 HMOX1 S100A14 JUN EIF5A SMCO4 ACAA2 RPAIN GNA13 PRF1 CD47 CCNB1 RPL13A ATP5ME IFI6 KIF20A CXCL3 TNFRSF1A GNG11 DRAM2 UBE2E3 BCL2L1 LAMTOR1 HIF1A GLA STX7 CTNNBL1 C1QB MYL1 PLPP1 PNP COPS9 SLC4A1 ATP6V1B2 IDH1 UBL7 ANAPC16 UQCRC2 TOP1 RPL31 HTRA2 LDHB KLRC1 IL16 NIT2 IL1B GRN TIE1 NOSIP IFI27L2 GAPDH RPS27 CAV2 JAM2 LSM8 MATR3 RPL29 UROS SYNGR1 TNFAIP3 CCT3 LDB2 PTPRC YWHAQ MINPP1 ANXA1 KCTD12 MYOG HSPA1B AAMDC AIF1L SLC40A1 CXCL2 YARS1 LGALS8 LITAF NDUFC2 PNKD PCDH17 SELL SLC7A7 RNASE1 CNPY3 FSCN1 BIN2 RPL15 ZNF428 VAMP8 TYMP SFPQ ACTL6A DERL2 TSPAN4 HOPX STAC3 LYPLA1 ADD3 SRA1 CLDN3 CDCA4 MT1E CD300A CD59 AGTRAP DCK ODC1 CPE CNRIP1 RPS4X HMG20B RTN1 ARL4C CFAP20 GINS2 SRSF3 SLF2 PRKAR2B CMC1 MEST HSPB1 GZMB MUC13 CD99 NDRG2 CARHSP1 KIF22 PPT1 DCAF7 HLA-DPB1 LYVE1 IMMP1L PCBP1 MANF MDH1 BUB1B ARL8B KRT19 SEC14L1 NUBP2 BTG1 POU3F3 CAVIN1 CCL3 CCT8 MT-CO2 C1QA COL15A1 JCHAIN CHCHD3 OAT MT-CYB PTP4A2 EEF2 EMC9 SNCA ENG MRFAP1L1 HLA-DRA DNAJA1 MKNK1 RBIS CYCS ITGAE PSME2 DYNC1I2 PCP4 CCAR1 COL3A1 TFPI SNRPB UQCRH MAMDC4 P4HA1 ESAM IFNGR1 TPO BCL2A1 OST4 NDUFB2 ADAMTS9 DEK SOX18 SPRY1 UBXN1 CDC20 CEBPD PDGFRB LMNB1 COMMD4 KPNA2 PABIR2 EIF1 NUCKS1 SSR4 TMEM14B SLC20A1 PCNA PSMD14 XBP1 E2F4 TXNDC12 HNRNPD CST3 HSP90AA1 SERF2 PPIH SEC61B DNAJB1 CTSC UBE2D2 SPI1 RPA2 TSC22D1 CLTC CD82 IFITM3 BCCIP FLNA SLC25A39 SAE1 EMC3 ANP32A RAB11A RPL10 SMIM5 AMH PDGFRA HYAL2 COL4A1 VCL MPP1 TCF12 SULT2A1 LILRB5 CDCA7 EEF1E1 CLIC1 CD48 HK1 PSMG2 COL14A1 PLK1 M6PR NCF4 DERL3 C1orf162 MSN OSTF1 CPOX RPL3 FYB1 TGFBR2 PTPN2 FBXO7 MKKS RSL1D1 GPR34 FCGR1A NDUFS7 GPNMB GRB2 SLC25A5 GSTO1 WDR83OS SPARC ESD HAX1 RCN1 FARSA MYC OAZ1 ABCA1 GNAS ISG20 LAT2 CTSW ERP29 MPEG1 MAGOHB SYNGR2 CLEC9A FUS LSP1 TTC3 RPS13 CENPM SLC25A37 AQP3 TROAP HLA-DRB1 UBE2T ACAA1 PMAIP1 CORO1C H1-2 JAML WDFY4 LAMC1 MZT2B ARPC3 RPS15 MSRB1 HMGB2 PFDN4 SIRPA UCHL1 PSMG1 HERPUD1 MFGE8 RNF10 OLFML3 IL2RG JAM3 BEX1 ARL6IP1 RAB5C SNX2 LCK RACK1 SOCS3 PKIA RPS6 HLA-C MGST1 PRSS23 PCMT1 TSPAN8 CDC37 TMEM98 RB1 YPEL5 LGALS3 CLDN5 NCKAP1L HBA1 GYPA DHRS7 KLHL41 NNAT ADI1 NELFE AP1B1 MXRA8 LLPH UBB NOP16 NUDT21 RPL39 SELENOM CKS2 NME1 RPS29 SNRPD1 SLIRP SNAP23 ID2 BGN NDUFAB1 SRP9 UBAC1 CIB1 VCF1 GLO1 SMC4 TK1 CEBPB PYCR2 SERPINA1 SLC2A3 RPS27L PSRC1 OSM RETN HAT1 ANXA4 RPS20 CAT NCOA4 CD79A CTSL CDKN1B CCR7 ADAM10 MSMO1 RNF13 PSIP1 G3BP2 VDAC2 HPGDS MRLN TM4SF18 RPS5 ABI1 AQP1 PSMA3 BRD2 IGFBP7 RNASET2 IER2 CD81 ECSCR MTIF3 UQCR10 MBIP AIG1 CKB PAX8 CSRP2 METRNL RAB7A MCM3 PRCP TNNT1 KRT18 KIFC1 PPP1CA RSRP1 SMIM14 CITED2 CTSD PON2 MYL11 KDR SCPEP1 LMNA CFL1 PRDX5 HEXB RPL37 HMGA1 LMO2 MGLL ATP6V0D1 ELK3 ERF ARRDC3 ACTB PTBP1 TYROBP LRRC17 NDUFA12 NANS RUVBL2 SELENOP NPL GNG5 CYFIP1 SNX6 CETN3 MELK HJURP TCEAL7 ITGA5 NR4A1 C3 PODXL PDHB APEX1 PSMF1 NUSAP1 COTL1 SUMO2 RPL10A HLA-DQA2 DPT DNAJB6 POLR1F LTBP4 RGS10 C1R SOD2 PTPRB EVI2B XRCC1 FHL1 GPX1 MRPL13 FBN1 CTNNA1 ALOX5AP HNRNPA1 NQO1 HLA-E C3AR1 CSRP1 ATF5 CLU TCF7 IRF2BP2 IL3RA FLNB ACTR2 TUBB2A GGCT CORO1A CFI FTH1 PRSS57 HP RPL8 FUNDC2 PDCD4 GAR1 POLE3 S100B SGCE CD3E GLIPR2 FXYD3 PKM RPS3 UBE2N RTN3 RPL22L1 TIMM23 TMEM167A AHNAK ALAD PLXND1 RRBP1 GDI1 MS4A4A SON APOC1 CCDC80 XRCC5 GTF3C6 PRPF19 HMGN2 UCHL3 CISD2 STRADB PLAT HBQ1 SNRPE GLRX INSL3 B2M ATP1A1 RBM3 TOMM22 PPP1R14B UQCRFS1 SERPINF1 TUBB DLGAP5 CAPG GPRC5B TKT CNN3 PHGDH LMNB2 MARCKSL1 MPST TUBB2B NUCB2 ILF2 ID1 CKAP2L TMEM50A SERPINB6 GTF2A2 PICALM CNIH4 SEC11C CYB5A TNNT2 LEPROT CHLSN KIF23 TMPO FADS2 FKBP8 MCEMP1 MZT1 RNF224 HPRT1 NID2 NR4A2 AHSP S1PR1 BLVRB TSHR MTUS1 PYCARD SRPX COLGALT1 BST2 ALDH1A1 TMEM258 CAP1 C12orf75 ZFP36 SERPINA5 FABP7 CLEC11A RHCE CENPF G2E3 CCT7 SLC2A1 HMGB3 STMN1 REXO2 CD68 HNRNPA1L3 YBX1 CSF3R C1QBP RBBP4 NMI PRR13 METTL9 OCIAD2 IFNGR2 ATP6AP1 NASP BMPR2 PPP1R15A PLVAP MRPL27 PSMB9 RTF1 PFDN2 VDAC3 EFEMP2 RPL11 FERMT3 NREP ATP1B3 ELN PPIC VNN2 S100A13 MMRN2 BUB3 POSTN NDC80 GSN BRIX1 NFE2 MAFB TCEAL9 RAB27A RPL30 RAD23A CLDN7 PILRA RRM2 COL6A3 MTHFD2 EEF1B2 CASP1 RPS23 QKI ATP5MK COL1A1 MPO ALOX5 CAPZB HIKESHI HCK TPRKB COL12A1 COL5A2 CD14 AGR2 RPS26 PDCD5 WSB1 GYPE BUB1 FTL SERPINB1 EPOR UBE2F NDUFB9 LGALS1 COX7A2 ADGRL4 LEPROTL1 HNMT YWHAG SNRPA1 TNFSF13B CD34 PFDN5 DUT BBLN SELPLG GPX3 PGK1 AKR1B1 ERH DNAJC9 IGFBP4 PNRC2 REEP6 FCGR2A FOS TMSB10 BCAP31 KLRB1 COX5A PARK7 APOA4 HBEGF LGALS9 FPR1 RPL26 LAP3 COX8A SNRPD3 CD2 MTRFR UCP2 SPDL1 HSPA5 GMNN TMEM88 MIF MT-ND4 VWF SELENOT MT-ND1 RAC1 DMTN ASPM PTPRM PHF19 ACTG1 CXCR4 GNB2 LY96 ADIPOR1 MRPL12 ECHS1 SELENBP1 HSPB2 CD7 TRA2B PGD TPM1 TUBA1A SHISA5 MS4A6A PRC1 DKC1 CEP20 PSME1 STOM ARLN FCER1G COA4 ATP5F1B RPL28 TMEM230 IRF1 AQP9 TMSB15A CCDC90B SMIM1 DCN JUND SPCS3 CYRIB TNFRSF1B PECAM1 NR1H2 RPL27A C16orf89 CTSS ACTG2 ANK1 SAMSN1 MT-ND3 CLEC2B EGFL7 CCL2 SDHAF3 S100A4 DTYMK RPS24 FDPS ANPEP CCND2 ZFAND2A RAN SACK1D EMC10 GFUS NR2F2 ANAPC11 RPLP0 RGS16 AP1S2 RPL38 GPN1 PAK1 HLA-B KLF4 NUCLEOLIN PRDX2 CAVIN2 ZFP36L1 PPA1 BLOC1S1 PLTP ATP5MC2 MYL12A MGP MORF4L2 SMDT1 EGLN1 COL5A1 PTN ENO1 KLF2 ATP5MC3 MAD2L1 TMEM106C EMP3 H4C3 ITGA6 F2R TBXAS1 CNDP2 CHMP1B APOA1 LYN KRT8 DCTN3 RPL23 FKBP1A APOC3 HSPG2 OSTC CAPNS1 PTTG1IP CLIC3 PDLIM1 SKA2 PIMREG COX5B DPP7 MPHOSPH6 CKAP5 TGM2 POLD2 TBCB RPS28 ID3 CDA NONO ATP6V1F NAAA F13A1 TMEM14C KIF11 NOTCH3 HPF1 GSTK1 CENPU TIMP2 PDIA6 NEK2 NUP214 RACGAP1 S100A12 PEG10 HSP90B1 GYPB HNRNPA2B1 NUMA1 TARDBP CALM1 CDH5 TRAM1 PRXL2A GDI2 RPL27 H3-3A MRPL16 HSPA1A EIF2AK1 RNF130 UBE2C SNRPN PRPSAP1 SH3BGRL NAP1L1 ILK ANXA5 RBM8A RBMS1 RPL5 SDC2 PTGES3 POLR2G ARHGAP11A NHERF2 CDKN2D SCNM1 RASD1 CCT2 BID TDP2 UBE2L3 FBXL5 HLA-DRB5 RPL7 CFLAR TFF3 PPP1R18 DSTN MNDA RGL4 CYB5R3 CDKN1A UBE2I CCN2 SPAG7 TNNT3 LAMP1 DCTPP1 CTSV CFP RAB20 RPS21 MSR1 APLNR TPX2 CD27 RPS17 UQCC2 PSMB8 CYTIP PLK2 CALD1 VSIR TXNIP FEN1 AOC3 LY6E RPS11 SGCB BIRC5 BST1 KHDRBS1 CD4 ICAM1 PPME1 ICAM4 FGL2 RPS18 IL1RN RNASE6 MAGED2 BTG3 PTMS TPI1 RPL34 PIK3AP1 PLBD1 IFI27 YIF1B PA2G4 MTCH1 ARPC5 WFDC2 C9orf78 PHGR1 HSD17B11 KDELR2 RPL18A HSPH1 RNH1 ERBB3 DDX39A RNF167 GNLY FLII RHEB PRELID1 FRG1 SCAMP2 STMN2 NOP10 ENO3 RUVBL1 RBMX TSPO2 RHOG SNRPC GAS6 MRPS25 S100A6 TLCD4 TMEM176A COX4I1 DCAF12 FOSB NEDD9 RPLP1 IL10RA RGS19 FLOT1 BNIP3L CLNS1A GGH PLAC9 ANXA6 RRM1 NINJ1 HRH2 NAMPT CX3CR1 PLAGL1 SPATS2L CLEC4C FXYD5 MAF PKP4 ECE1 CLDN4 ITM2B STAB1 RNASEH2A TRAT1 CRIP2 PCOLCE CCDC34 IDO1 UBA52 CD1C PHF5A CCR1 C7 C12orf57 GNS VAMP2 LY86 HIGD1A LSM6 PNISR CD63 PHLDA1 PEA15 AP2S1 CLEC10A TMSB4X SH2D1B TGFBI DDIT4 GTSE1 RNF26 CD53 EIF1B CFH CKS1B NUDT4 ASF1B RHOC FKBP2 PFN1 LILRA4 BNIP2 OFD1 CCNA2 HNRNPA3 HES1 FOXP1 MLLT11 RDX MZB1 SPARCL1 RPS9 HDGF MPC2 NDUFS5 RPS15A BTG2 FKBP3 COXFA4 USP15 KNSTRN SCP2 MYD88 HNRNPR NFKBIZ FOSL2 FCGRT PLSCR1 SMPD3 IER3IP1 RILPL2 H3-3B OTUD1 COX20 PARP1 ABRACL PLEK GNG2 WAS GLIPR1 TAGLN GASK1B MTTP ISG15 LTB EEF1A1 NIPSNAP3A LRRC32 DYNC2I2 PSMB7 SELE SLCO2B1 DIPK2B RIPOR3 ITM2A H2AZ1 CD69 PLIN3 PGRMC1 MYH9 TPM3 TREM2 GPSM2 AFAP1L1 HMGN3 PDLIM3 STAT3 GJA1 VIM PLGRKT PLIN2 CD163L1 SERBP1 GLS CCT6A CALM2 ALDOA CARD16 RSL24D1 SSRP1 DUSP1 RBFOX2 RHAG IFI16 NAGK TMA16 INHA TOMM20 CRYAB HBZ FOXM1 FABP2 COXFA4L2 CD163 GPR183 CYSTM1 RPL24 SNRPG NECAP2 LGMN THBS2 ENPP2 NME4 PBK LGALS2 NKG7 PYGL IL4I1 RPS25 NCAPG SELENOW SRGN PLAC8 MAP2K3 FABP5 MT-CO1 ATP6V0B SLC38A2 BCAM GSTA1 IMPDH2 C5AR1 HEXA SNRPD2 LILRB3 MATN2 EPB41L2 PSMD10 RGS2 RPL9 ADGRE5 IGFBP2 CA2 C1QTNF3 DDX5 TSPAN13 MIMS2 RPL22 NACA TIMP3 NOPCHAP1 THBD DCXR S100A9 HADH RPS14 KLF6 C1orf54 HSPB6 LAMTOR4 PAXX ACKR1 CYC1 PAFAH1B3 BHLHE40 TMEM176B COMMD6 GNAI2 EEF1D MTHFS SMIM24 CALU CDK2AP2 LSM3 ANLN VSIG4 ZC3H15 RPSA SFT2D1 DAZAP2 TUBB4B CYBB PTAFR TPM2 CMTM6 SMS IFNAR1 EIF5B TSC22D3 STOML2 ANP32B SPAG5 PTPRE COX7A1 ATP2B1 ASAH1 MCM7 NOP56 ELOB SLCO2A1 UROD HAVCR2 TRMT10C COL18A1 HSPA13 FSTL1 TPM4 TAP1 ACTN4 ERMAP CBX3 PMP22 CCNDBP1 EIF4E SREK1IP1 MGST3 S100A8 ZFP36L2 MOB1A LAPTM4A ARHGDIA DEPP1 ACTA2 CCN1 CLIC4 COX17 FBXO5 TAF1D HNRNPC MT1X EIF3E RPL18 SLC16A3 ISYNA1 CD151 NEU1 CMTM3 MRPL51 SERPING1 CALCRL LAMTOR5 PTPN6 CD52 MBOAT7 TSTD1 TIMP1 SBDS ACTA1 MDK TSPAN7 IL32 KLRD1 BANF1 HLA-DMA CD93 RPS19 UQCRB SRSF1 HP1BP3 SEC61G DNAJC15 SNX3 POLR2I C1QC DBI SGCA EVL TIMM13 DNPH1 C21orf58 FABP4 COPE IL10RB RANGAP1 TAF9 ACTR3 DCAF11 APOBEC3G SOX7 PIM3 FCGR3B PXDN RPL36A TPP1 TUBA1B CALM3 SSBP1 CMAS PLP2 CD37 PRDX6 CBX5 CREG1 EZR CCDC167 CDK4 TLR2 CXCL12 COXFA4L3 GIMAP4 BLCAP NUF2 TACC3 JUNB IGFBP5 RHOH MXD1 FGR RAB29 PCCB MYL9 RPL23A PRDX1 DDIT3 EFNA1 RPUSD3 COX14 HSPD1 CD74 CCNL1 CENPK METTL5 RPL14 NDUFB3 VAMP5 VMP1 DAPP1 RGL1 SRSF10 CYTH4 HCLS1 TSPO BSG HBM GRINA RALA ECT2 HSPE1 SGK1 GLUL IVNS1ABP CHRND MEP1A RBP1 LUM CTSH MMP2 RPL19 H1-10 DUSP2 PNRC1 AURKB ARPC1B MAD2L2 ENSA TM4SF1 CCT4 EMCN TTYH3 RPL12 SLC29A1 RGR TACC1 SUMO1 SH3BGRL3 EPAS1 TRAPPC1 S100A10 PPIB CTNND1 ATIC WWTR1 FABP1 CTSA ADIRF EIF4A3 TUBB6 CD247 CST7 MRPS6 SHC1 PRMT1 UPP1 NPM1 TGFB1I1 CTSZ PDIA3 PSMC3 IQGAP1 FLT1 LAMP5 YWHAE CANX MT2A APP XPO7 NUDCD2 ADGRF5 ATP5MJ CFL2 THY1 ZEB2 RBM47 EPCAM SPINK1 PCLAF TUBG1 TNFRSF10D FKBP10 LAMA4 RPF2 IRF7 NPDC1 CLEC7A RNASE2 SDCBP ARPC4 LYST FAM162A AK2 RPL35A CENPN TALDO1 MPC1 CHRNA1 IFITM2 EIF3F DHFR RPS8 SLBP H2AC6 CD55 KLF10

Column: CTM2-13-e1310-s006.xlsx-ST7_hDEG_clusters-Gene
Caption: including stromal, epithelial, hemopoietic, immune, muscular, hepatic and neuronal lineages (Figure 1B and Figure **S1**)  Supporting Information  Click here for additional data file
Genes (1911): SDCBP ARHGEF26 ACSL1 PCYT2 MGST3 NT5E C1QB SLC38A4 SLC37A4 FCGR1A TMEM273 RFESD PUS7L GADD45B HSPH1 WDR12 FAM162A OSBP2 KCTD14 PPT1 CBX3 SPIN2B HSP90AA1 NFKBIZ TTC23 TBC1D2B CD3D ZFAND5 ADRM1 TYROBP HHIP RGN RPL10 AAMP GCA UPP1 PIP4K2A FPR2 PLA2G12B MAP2K3 IMPDH2 PGK1 RPL41 CD177 COX6A1 PARP9 ENSA RFTN1 TUBA1B MLEC NPC2 ARL14 UBL5 FASTKD4 TMIGD1 SATB1 PSMB8 COL15A1 CHI3L1 HLA-C NNAT TM4SF1 SCML2 HNRNPD CREM NDFIP1 MT1H H2BC9 TCF21 CARHSP1 TREM2 RHAG PTAFR SH3BP5 BRWD1 PTCH1 ADAMTS1 LIF SELENOF MXI1 NR4A3 PRSS57 NPNT GFPT1 SESN1 LTN1 BSG ICAM1 TYMP RPL38 ST3GAL5 RPS12 PRICKLE1 RPL24 FCER1G IL10 PSMA2 MAL FUCA1 RPS18 MLPH SNRPF IL10RA PSMG1 KMT2E TBK1 MAZ FCGR2B HOOK2 SIGLEC12 VSTM4 RARRES1 POLR2L FAS NKG7 IFIT3 MYO1G CXCR1 JUNB STAT2 PM20D2 RTN3 KCNQ2 BCL2L1 CRTAC1 SERPINB1 EPOR RHEX ATOH8 AQP4 N4BP2L1 FECH SLC1A5 LEPROTL1 ART4 ENPP5 PSMD9 RPL31 P4HA1 UROS CYBRD1 UROD EXOSC8 TDP2 DRAM1 H4C8 IFIT1 HAUS1 RUNX1 MRPL50 SPP1 TXNIP LHPP CCL13 RAPSN PRSS23 CDHR5 GYPC NPY RPL30 DHRS7 PLAU TUBA1A SAP18 SFT2D1 UBB NTS CCL4 SRSF7 EIF2AK2 SH3BGR CXCR4 ZNF445 EFNA4 CTSB LAP3 EMC9 VNN2 AQP9 NFIL3 SULT1B1 UGT3A1 HPGD N4BP1 TRPM4 IFRD1 SLC2A1 SDF2L1 MICOS13 PRNP HES6 ATP5MJ COL2A1 GCSAML ARHGAP4 LAMA4 NDUFB2 TUBA1C RHCE ATP5F1E TMEM158 SFXN4 GEMIN4 ID4 CLEC10A TMC8 CYSTM1 C5AR1 PROK2 CITED1 TARS2 CEBPB RPSA TNNT3 PGRMC1 BCAN FAM20A MLF1 TUBG1 TUBB4B RPL27A BLVRB ABCF2 PCID2 HBEGF MMP19 TPM4 WWTR1 NR1H2 GCNT1 C7 EFNA1 CD1C SLC3A2 CD37 RPS19 MMP7 FAM3A UBE2N SERPINA1 ETS2 ARG1 NAPEPLD TG CXCL14 HMCES ANK1 B2M RBPJ CHCHD7 ID2 CH25H PFKFB3 TREM1 LIX1L REPIN1 MX2 SERPINA5 SLC7A7 IL18R1 MBIP CIAO2A CLK3 CTSA SAA1 NSG1 UBXN2A PTTG1IP PKM CASP4 HSPA6 NIBAN2 ACADVL DEPP1 RPL11 VPS33B ZNF37A RNASE1 FBRS LAMB2 GPI ACE2 RPL13 TMEM35A TSC22D1 SNURF MOSPD1 SLC40A1 UCP2 PNO1 ENPEP LPAR2 VCAN RPS15A GLIPR2 HS3ST3B1 PTN IGFBP3 SPTB FIG4 DPYSL4 PICALM INPP5J RPL37 FEZ1 STAT5A RPS11 NCF2 CD163L1 RPL26 TMEM59 HINT1 BID PLCG2 EGR3 RNASEH2B MINPP1 GSTM5 LYAR PELI1 UQCRQ RPL36 ARID3B TMEM135 S100A9 FOXP1 FUS LGALS1 CYP2W1 RAB37 NCOR2 STAB1 PHLDA2 ARL4C GPAT3 DNPH1 BTK MCEMP1 ENPP2 RPA3 TENT5A RAMP2 TMEM14B AQP2 MCL1 GPX4 PIM2 MAML1 ATP5MG FRMD8 POU2F2 CKM RPLP0 NELFA CXCL8 TSHR BNIP3 INHBB TRIP10 OMD LDHA EGFL7 DCN SLC5A9 NARF CD86 STC1 HMOX1 FRAS1 CSF1 FBXO34 HMGCS2 GALNT18 APOA2 RNASET2 TTC33 IGFBP2 ALKBH5 EMCN TRIM25 ARPC2 SUMO3 IFI44L RNF146 TSEN15 RGS5 AAMDC HLA-DPB1 PGS1 MRPS31 BTN3A2 TCF4 IFI44 LILRA6 FADS2 SRSF11 ILDR2 RPS3 MOB3A ERRFI1 VSIG4 FRMD6 COL9A2 PTGS1 PHGR1 P2RY12 MAOA EEF1A1 CAT RIPOR2 SYNJ2 RAB27A TGFBI HJURP LRP8 ARL6IP1 LYZ TAOK3 RAC2 RHOB LAT2 LIPA ALOX5AP CKS2 BOLA3 S100A14 OSM HSPB8 RAN HNRNPK GPR34 LUC7L3 S100A8 CCL3 MT-CO2 SLC23A2 FZD6 PDIA6 CXCL16 MSR1 POP7 FCN1 NTM S100A4 PCF11 RNF114 KIF22 HRH2 SETD3 RPL7 CD163 SMAD5 DNAJB4 BCL3 R3HCC1 RNF149 XRCC6 CBR3 CXCR2 ARV1 APC ICAM4 PLTP FPR3 IFIT2 SEPTIN3 PTH APEX1 RPS20 TOB1 H2AC6 NDNF LRG1 SP100 STAT3 CAMKV CEMIP2 RASSF5 STMN2 CXXC5 DLL4 SIPA1L1 F13A1 KLF4 B3GAT2 AOC1 APC2 VIM ZFP36 FOLR2 B4GALNT4 CYP11A1 NMI TNFRSF11B SMAD7 DNASE2 HGF DIO2 MAP4K1 MORC4 NPR1 TPM1 JAML ADGRG1 SSR3 SIGLEC8 LAMP3 COL1A1 TSPO2 TBX3 RNF5 GPX3 HACD1 PRDX2 EFEMP1 ZSCAN16 ERO1A ACKR3 AQP1 SIPA1L2 SMOX PROCR VSIR JMJD6 SIL1 RGS1 IFITM1 GDF15 MTCH2 SPINK1 CD24 LIMK2 HBP1 HBA1 FLNA CCND1 ARID5A PHAX EPSTI1 FAM178B H1-0 ZBTB16 CD14 BCL2A1 TMEM177 SELPLG FAM53C GRN PLAAT4 NPLOC4 PLOD2 SFTPB DHRSX MLLT11 SEC61G UIMC1 PCNA ZNF395 THAP2 TUBB2B ELAC2 UBE2D3 BIN2 ALDH3A2 MYL12A H2AZ2 FOXG1 RPS15 LRPAP1 ENO2 CASP3 SCIMP C1orf162 NR2F2 CCNDBP1 LPAR6 HERC6 P2RY13 KCNJ16 TICAM1 HOXA10 C9orf78 AHSA1 DDIT4 ICAM2 ACAA1 CD83 CTSC OLR1 PPARD TPSB2 KLF6 CSRNP1 INSIG2 TFCP2 DNASE1L3 AGT ASAH1 P4HB SIRPA TSKU ATL2 TSHZ1 DNAJA4 SELENOP CD44 IRS1 IFT27 GALC RAB35 APP NDUFA11 BTNL8 PPHLN1 BTNL3 SHFL DUT ESRP1 PAIP1 CPA3 APOL1 LRRN3 MAT2A LAMTOR1 DHRS4 SPOCK2 OAS2 ADAMTS4 DCAF11 PCMTD1 RPLP1 DUSP4 SERF2 APOE FSTL3 PPIL6 FXYD2 GEM SYNE1 NFE2L2 MT-ND3 HIRA ITGB2 SIGLEC6 THSD4 ALDH1A2 MXD1 BORCS7 TERF2IP IGSF6 GBP2 THSD1 NAAA C3 MOSPD3 ACAP3 CYP1B1 NFKBIA F8 DHCR24 RBP2 PMP22 RPL18A ATP11A SYNGR2 C1QC CHGA SLCO4A1 TNFAIP3 RPS27 PPP1R3B KCNE4 JUND CARD16 PPP1R3C LTBP2 MAX TMEM45A UBA6 H2AJ PCNX1 SIGLEC14 FABP1 METRNL SAT1 ODAM CLIC3 NOP53 SSBP2 SCN3A EPHB3 CREBL2 KLHL35 SLC16A10 ACAP1 NXF3 HOXB2 MPPED2 SHANK3 CD320 PTP4A1 TSPAN8 RAB5A FPR1 APCDD1 EIF1AY ERBB3 CLEC4E CD74 GPC1 CAPZA1 BNIP3L NCOA4 DCAF12 PAGE4 MUC1 EMILIN2 PLA2G7 RPS25 RPL26L1 CLK4 BUD31 GPSM3 USP53 TNC NDUFAB1 IFNGR2 CCND3 CHP2 GNS A2M LGMN GPM6B PPP1R15A BMP2K GRB10 HLA-DQA1 CD36 IRF7 ANKRD28 ISLR2 GGT5 MTHFR SLC11A1 SLC4A1 GPC2 ANGPTL4 CLEC18A CYP17A1 PLD3 AFAP1L2 ADGRL1 ACSL4 OST4 MAP3K3 ARFGAP3 ASCL1 SSH2 IL17RA DIXDC1 PA2G4 CD300A ABI1 ADM5 CBLL1 MAP3K7CL SELENOK YPEL5 HMGN1 PCNT SLC25A25 GSTO1 FBXO25 SERTAD1 TMEM179B CD34 NXF1 CSF2RA IL1B LGALS2 PRMT2IP MRPL39 ARHGAP25 CD93 EIF1B CTSV NAB1 ADA DMBT1 SEPTIN1 MCAT ATP10D DENND3 SH3BP4 NR4A1 IL6R ARHGDIA CEP152 TRIM22 MIMS2 ZNF24 GATA2 FABP6 LRRK1 TMEM71 SULF2 PSKH1 LCN2 ARF1 RPS5 GRINA RNF19B SYT1 SDC4 MYLK SNX32 S100G ADAM28 SMIM1 SRF SPINT2 ENO3 FAHD1 CCDC28A LFNG EBF3 C1QTNF3 INSIG1 FANCI HEXA ANAPC15 RHOC S100A10 CNOT6L H2BC11 HPSE FTH1 PHC2 TIMP1 GNG11 MPZL2 RBM33 MS4A2 CCT8 C1orf56 TAF7 OAS1 PKD1 AP3B1 CEACAM1 PRSS3 H2BC21 NUP98 HBQ1 ATN1 CD9 NCOA7 MX1 EGR1 SOX11 PHF1 NOB1 GSTA2 CFL1 WARS1 ARPC1B CCM2L OPTN GFI1B DCX SLC12A7 MFN1 ZNF680 TBCB SERINC1 PLAUR RIPK2 HAVCR2 ASCC2 KDELR2 NAPSA SDR16C5 EID2 CSKMT KAT8 DLK1 RPL32 CMA1 TMBIM1 TNFRSF1A TPT1 TINAGL1 HSP90B1 RHD FEZ2 RBM8A SLN CDKN3 KRT1 RPL37A BEX3 RPL15 CSNK1D CSTA HK3 RBP1 LILRA5 EIF4EBP1 TMEM9 AUTS2 TMA7 ING1 BCAM GJA1 ABCG1 TRIM21 GJA3 IL4I1 CLIC1 FXYD5 CYC1 ALAS2 EMP3 DIPK2A ADCY1 RPL34 KHDRBS1 NDRG1 LSM7 ACTA1 EIF4A3 EHD3 NELL2 MORC3 APOC1 CNDP2 TMEM203 MRPS6 ADORA3 WDFY3 BATF ZNF462 GYG1 BPGM PLEKHA2 DUSP10 MRPL37 ZNF337 RPS21 PTCH2 BAIAP2 ACAT1 OTULINL HBG1 SCO2 CCL2 UBTF TLR2 WSB1 IL10RB CMC2 CEBPD CX3CR1 FOS AKT1S1 SGK1 IER3 TMOD3 LILRB3 RETN RTL8C DEFA6 SSR4 SLC2A2 SETD4 MFAP1 ZNF776 FKBP4 RRP7A CCL22 DNMT3A CD99 INKA1 ZBTB2 EIF5A MAOB PEBP1 LMNA CLEC2B ALKBH1 PTPRF CCN1 KRT8 NDUFB3 HIGD2A HIGD1A RCAN1 CXCL13 HP ADRB2 FLT1 PCDH12 SERPINB10 JADE1 RPS3A HBG2 CSRNP3 RAB20 MGST1 NT5C3A H2AC8 GRB2 HLA-DQA2 CD69 PCP4 CLNK GRIA3 MANF NME1 SNN APOA1 PNRC1 AIF1L CDC40 ALDOB MCTP1 UTP11 H1-2 ECRG4 SQSTM1 SDF4 ZNF48 HDC NPIPA5 BAALC MYF5 IER5 CCL11 ADM MAMDC4 MBOAT2 CDH5 TMEM243 SDC1 VPS29 TNFSF10 SNAI1 TRAM2 ERAP1 VCAM1 WWP1 BIRC5 GLIPR1 GSTA1 DPT SOD2 OGFRL1 SFTA2 CAPG RPS23 ALDH9A1 BHLHE40 ALAS1 EOMES RGS10 PHF14 TNNC2 FOLR1 HES1 CD48 SERPINB9 ANXA1 ARRB2 TUBB2A MMP2 GADD45GIP1 PDGFRB SQOR RPS6 LAPTM4A HK2 SSX1 SOD1 SSTR2 ANAPC13 CALM3 ULBP2 TANGO2 ANXA2 HLA-B SELL PMAIP1 DHRS9 SRGN NEUROD6 FOLR3 BCL11A POMGNT1 MAPK14 FCGR3B TCEAL7 ADAMDEC1 ELF1 TSPYL2 ISG15 TCF12 RTN1 CTSS MUC15 LIMS1 ATP5MC1 HEXB SFMBT2 MICU1 IL32 PKIA MRPL21 TNFRSF9 TNFRSF19 CLEC4A TMSB4X LSM3 ARHGDIB TROAP SMC4 PIK3AP1 ACTL6B IFNGR1 SIGLEC7 SRR PPP1R14A ZFAND2A GPR65 NOPCHAP1 RPL35 TCN1 SLC45A3 GNA13 NCF4 RHBDF2 LAPTM5 MYO19 CD4 NR4A2 SLC36A4 BST2 CPS1 PPIF CD53 FLVCR1 GRAMD1A HBD MAD2L1 CD82 ENPP3 TAGLN2 DDX21 RPS13 HNRNPH3 MYL1 CA3 CEP20 TNNI2 MMP14 LSM5 HSPE1 RNF10 SCGB3A2 GGA1 PPP1CA RRM2B BCL2L2 TALDO1 SIRAL2 PRMT9 TESC AKR1C1 LILRA2 MYL6 FLOT1 LARGE1 ARHGAP18 ZNF175 STXBP5 AREG ANKRD37 PER1 PPM1F JAKMIP1 NAMPT LAGE3 TRIM26 PDCD5 CMAS THBS1 CNMD YBX3 NDUFV2 FTL PGAM1 SERPINB2 PTGER4 APOC3 ZNF428 HGD TPSAB1 DEPTOR DTX3L METTL18 FBXO7 HTRA2 IGF1 SELE FOSL2 PCBP4 LUC7L2 CYTIP CXCL2 CXCL10 AHNAK PAFAH1B3 HSPA1A ARFGEF2 ZFY MTTP CNRIP1 NREP CLEC4D GPRC5C RRM2 BACH1 CALB2 CMTM3 SLC46A3 MCAM GNA15 CD55 DHX9 NQO1 CAST LRIG3 MT3 VWA5A GLMP KRT40 RIPK4 SESN2 SLC18A2 PDZK1IP1 PNISR MIF RPL23A UBE2G1 GYPB SLC7A5 TTR WIPI2 FFAR2 NCOA5 TGIF1 LRMDA ERP44 INSR PCLAF MSMO1 HIF1A UBE2K JUN DNAJC9 LTB4R HSPA5 SON RPL12 CYB5A TMEM176B BCL10 VASN STRA6 RPL7A CTNNAL1 RGS13 CTSD SFPQ SBNO2 GUK1 NINJ1 YIPF6 TPO FBXO5 LCP1 TGM2 NUFIP2 IL6ST CNIH1 PLAGL2 ST6GAL1 TPI1 PAX6 MARCKSL1 NFIA CMTM6 RAD23A MARCKS TEK PLBD1 NXPE3 FKBP3 LILRB5 MT1E LSP1 TFF2 LILRB4 TEAD3 MYL11 VEGFA AHR KIF1A UBC SERPING1 RPL3 HLA-A HMGB2 S100A13 FCER1A HPGDS EDN2 SATB2 MRPL24 S100B RPL27 STMP1 IL4R FGFR1 PLBD2 AUH CLTRN ITPR1 C21orf91 SARAF PDCD4 NUDT11 GMFG CSF2 SAP30BP SFTPA1 WFDC2 S100A12 LPAR5 PLAC9 CALR FABP5 THEMIS2 POLR2A RGS14 MRC1 COA3 DDIT3 KIAA1671 RPL10A JAK3 NRROS RPS6KB1 TMSB15A UBAC1 CD84 CA2 ALDOA FAM216A GPM6A SEPTIN9 RPS16 TMSB10 OASL IL7R RCCD1 HSF1 ARRDC2 IL33R NUP50 YPEL4 SMIM5 LRRC32 ATF5 DUSP5 STXBP2 CXCL17 PDE4A COXFA4 ARHGAP28 IKBIP NSMCE4A RNF181 LY86 NFE2 DIRAS3 YAE1 CXCL1 CITED2 PPP1R14C RNF224 PDLIM1 S100PBP SOD3 CRIM1 HMGCS1 NPL EPAS1 GPAA1 CERS4 SERPINE1 ITGAE HLA-DRB1 SH3BGRL SMPD4 PLK3 ACAT2 UGCG HMGA1 SH3BGRL3 UBE2B PEX16 FNDC3B GAPDH SLC2A5 PIK3R6 GYPE METTL27 TACC2 NECTIN2 GADD45A BTG1 MGRN1 AOAH IL1RAP EFNA5 RPL6 TMOD1 KLF1 EPB42 CALM1 ZC3HAV1 PBXIP1 FBXL3 CDC20 ADGRG3 CPAMD8 FCGR3A ATP5MC2 CD209 PSMD12 MMP8 THBD ARHGAP15 TRIT1 NCLN IFITM2 MTHFD2 ACKR1 SLC6A9 LDHB XPNPEP2 PABIR1 FABP3 PSMA7 PABPC1 PENK SELENBP1 HLA-E ORMDL3 TPSD1 RPL9 RGCC PSME2 MFNG VMO1 CTPS1 PPM1N KDM2B NR1D1 SLC4A1AP SLC25A36 NEUROD2 CPOX NNMT ID1 DNAJB1 TMEM107 TNFAIP6 ITM2C NUDT4 PRDM1 GRAP2 HBA2 CDK1 CCDC22 MAP3K8 ENO1 HDAC5 PHACTR1 FKBP14 GFUS HCLS1 AKAP7 ARLN TAF4 HS1BP3 PLAT GABBR1 BAG3 IFI6 MPDU1 PPA1 CTSG LRAT EIF1 PPME1 OLFM4 AMH HSPA13 SERPINF1 CISH TAGAP ZBTB34 RHOH GBP3 GNG2 ARRDC3 SYK GNAS SCGB2A1 IRS2 BTG3 ACTB DUSP3 IFI27 TNFRSF10D COQ6 DYNLT5 MS4A4A AFP LRCH1 NR2F1 GTF2F1 STING1 CYP2S1 DSE RPLP2 TPD52L2 CLIC6 ERMAP DNAJA1 EPM2AIP1 ATF4 PSAT1 ST3GAL1 SNX5 RUBCNL C5orf15 HLA-DMB PTGS2 SPARC LILRB2 MPEG1 RSAD2 RPL35A QPCT FYB1 H2AZ1 PRR13 LXN ZC3H12A ADPRS IRF1 TIFA CD68 G0S2 AFF4 PRMT2 HSPA2 TPM2 PSMD2 MEA1 PSMD11 FAT3 ZFP36L1 CST7 ZFP91 STAT1 ABCA3 PNP TOLLIP LY6E PLD4 CLDN18 CTSL AGFG1 PARVB ALAD ADGRG2 MELTF MYO1E LILRB1 MTHFD1L IRAK4 HSPA1B TBC1D4 UNG PDIA4 CRTC3 IRF8 ECH1 BIRC3 FMNL1 PRSS2 XBP1 ITGA8 COL4A2 MT1G KIAA0040 COL4A4 RPL19 SLC25A39 GPNMB TMEM144 GATA1 MAP1LC3B TAGLN3 ELF3 IPO5 AHSP EGLN3 RPS27A PARP10 ZNF714 P4HA2 RARA TFPI ZCCHC12 LYVE1 RRBP1 NEU1 ITGB6 PIM1 CCDC74B GYPA TWSG1 TRAIP GPRIN3 CD1D FMO1 HLA-DRB5 SLC37A1 COXFA4L3 OSMR RGL3 CFLAR FOSB SKAP2 NDUFC1 TUBB WRAP73 PPP1R17 CZIB ELAVL4 COL18A1 ZNF548 PLA2G2A PLIN2 PFN1 NLRP1 MT-ND1 NUDT10 GPR183 APOB PDK1 PSAP CSF2RB TFEB OSTF1 CAV1 RGS2 SUPT4H1 GLUL TMIGD3 MGP ADAM8 CD3E FAM174B ISG20 HLA-DRA KIT C2 COMMD7 FHL2 EML2 HSPG2 SNCA LITAF ZNF503 HEXIM1 USP15 IFITM3 SYNJ1 MDK GNB4 NOAZFP ANKRD35 ATF3 RNF125 PRRC2B HCK PLAC8 MSRA FBXO2 MPP1 WIPF1 NRGN PHYHIPL TLCD4 SLC25A29 PTMA SRM SOX2 PFKL RASL11A CLDN3 ERO1B DPM3 GNPDA1 IFNAR1 MTHFS TSHZ3 RPS27L VBP1 ARHGEF10L IGFBP4 ZC3H11A ACSF3 HSD11B2 SLC16A3 POPDC3 MMP12 SMPDL3A AGPAT2 RIPOR3 BAMBI CHI3L2 ITLN1 SNAPC1 EPDR1 TFRC CD52 ACTA2 PDK4 MAFF GAL3ST4 NUSAP1 OVOL1 PLEKHG3 TNFRSF10B DDX3Y DMTN CAVIN2 ANXA3 SLC5A12 CLK1 HK1 SAMSN1 DHRS3 TNFAIP2 MT-CYB ARHGEF6 TNFRSF1B FOLH1 BTG2 RALB PREX2 FGB TBC1D12 CDC50A HAMP C12orf57 DTD1 SKIC8 SKA2 TSC22D3 SLC25A37 RPS8 RPS24 IFI16 ATP5MC3 GPX1 SLC2A3 RGS16 HMGB1 ISCU PTGIS AKAP12 CLDN5 HEMGN MYADM PACSIN2 CISD1 GTF2B ALOX5 CCL3L3 RPL14 HBM UCHL1 APLNR MT1F SNRPG RASD1 HSDL2 RPL23 FEN1 SLC34A2 FABP7 H3-3A GNA14 HBB RPL21 KLHL14 POU3F3 UBE2T ACTG2 TBXAS1 EVA1C S100P DDX52 ATP8B4 SCGN GHITM CCNB1 MOB2 MDFI INPP5D ADAM9 SCD CLEC14A RGL4 NUP42 HRK EVI2B RAB11FIP1 UBE2W CDKN2D ARVCF STIM1 SDC2 SOCS3 PRDX6 H3C10 TIPRL DUSP1 ADGRE5 APOL2 HSPB1 MYL4 PIK3IP1 SDCBP2 PRR7 TMEM38B RPL39 STOM TRAPPC1 FCGR2A ITM2B CSTB RPS10 EGR2 RNASE2 TAFA5 HMBS CDKN1A SEC11C SIX4 MACROH2A1 RPL13A SRSF5 IGFBP7 PHOSPHO1 CNP S1PR3 ASRGL1 KLHL24 ARG2 TAP1 CXCL3 NUF2 STARD13 LPAR1 CCNL1 SIAH2 MS4A7 CSF3R NRG1 PTPRE GNPTG ZNF224 LTB PLK2 DLG5 SIGLEC10 CENPW EMP1 PLSCR1 JAM2 ARHGAP12 KLF10 CREG1

Column: CTM2-13-e1310-s006.xlsx-ST11_TFs_identified_by_SCENIC-Unnamed_1
Caption: including stromal, epithelial, hemopoietic, immune, muscular, hepatic and neuronal lineages (Figure 1B and Figure **S1**)  Supporting Information  Click here for additional data file
Genes (183): BACH1 RXRA IRF1 TCF7L1 SP1 TEAD4 GATA5 SPIB CREB5 ERF NFE2 BCL6 ETV5 E2F6 CREB1 TCF12 KLF2 NRF1 SMAD1 SREBF2 HIC1 BCLAF1 NR5A2 NFIC ZNF76 REL TFE3 ELF2 POU3F3 SREBF1 ZNF697 RELA MAFB SALL2 EGR1 RUNX3 RARG CREM RORC SIX1 FOXO3 SIX5 SOX17 HES1 SMARCC2 KLF7 ID2 TEAD2 LHX9 E2F3 CTCF NR1I2 RUNX2 NFKB1 NFYC MYF6 KLF1 ZNF362 SMAD6 KLF5 NFYB FOSL2 RELB IRF7 DDIT3 ATF6 RFX5 ETS1 BMAL1 FOXA3 SOX12 GLI1 IRF5 ZMIZ1 SP3 E2F8 CEBPE TWIST2 MYBL2 FOXJ3 E2F1 HNF4A NR2C2 FOXN3 ESRRA GABPA HSF1 ZNF136 FOS ARNT STAT6 NFIB SMARCA1 PAX8 NFIL3 GATA6 ZNF358 GATA1 STAT3 NR2F2 PEG3 ELK3 MEF2A CREB3L1 PRDM1 WT1 NR3C1 EBF1 GATA2 MLXIP RBPJ HAND1 GTF2IRD1 TFEB ELF1 IRF6 CEBPA HIF1A MAF TCF7 LHX2 BHLHE40 NFATC2 E2F7 FOXP1 CEBPD ERG HNF1A ELK4 HNF4G MEF2C CEBPB NFATC4 CREB3L2 TFDP1 GABPB1 TFCP2 PRRX1 IKZF1 CDX1 NFKB2 BCL6B ETS2 SPI1 NEUROD2 CDX2 PBX4 YY1 MAZ JDP2 HOXD9 ZNF121 POU3F2 MYOD1 ELF4 NR5A1 IRF2 SOX10 RUNX1 SOX11 PHOX2A RREB1 HSF2 FIZ1 PITX1 ZNF134 NR1H4 MEF2D ATF3 MSC FOXO1 JUND ARID3A PPARG STAT1 ETV6 HOXD8 ZBTB14 TEAD3 MYF5 GATA4 HIVEP2 FLI1
